Source: Rummagene, which extracts columns of genes from supplementary tables. Genes are given as human symbols even where the study used another organism, and not in the table's order.

Genes (23): ATOH1, DKK2, EMX2, EOMES, EYA1, EYS, GABRA5, GAD1, HHIP, IMPG2, KCNA1, KHDRBS2, MAB21L2, NPR3, NRL, OAS1, PDLIM3, RBM24, SFRP1, SHH, TNC, UNC5D, WIF1
Column: 401_2011_Article_899.pdf-0-Table_1

Genes (22): ATOH1, DKK2, EMX2, EOMES, EYA1, EYS, GABRA5, GAD1, HHIP, IMPG2, KCNA1, KHDRBS2, MAB21L2, NPR3, NRL, OAS1, PDLIM3, RBM24, SFRP1, TNC, UNC5D, WIF1
Column: 401_2011_Article_899.pdf-1-Unnamed_3; 401_2011_Article_899.pdf-3-CodeSet; 401_2011_Article_899.pdf-3-CodeSet_1; 401_2011_Article_899.pdf-4-CodeSet; 401_2011_Article_899.pdf-5-Unnamed_2

Genes (14): ATOH1, DKK2, EMX2, EYA1, EYS, GABRA5, GAD1, HHIP, IMPG2, NRL, PDLIM3, SFRP1, TNC, WIF1
Column: 401_2011_Article_899.pdf-2-CodeSet; 401_2011_Article_899.pdf-2-CodeSet_1

Genes (21): ATOH1, DKK2, EMX2, EOMES, EYS, GABRA5, GAD1, HHIP, IMPG2, KCNA1, KHDRBS2, MAB21L2, NPR3, NRL, OAS1, PDLIM3, RBM24, SFRP1, TNC, UNC5D, WIF1
Column: 401_2011_Article_899.pdf-5-Unnamed_0

Paper: PMC3306784
